Source: Rummagene, which extracts columns of genes from supplementary tables. Genes are given as human symbols even where the study used another organism, and not in the table's order.

Genes (17): MMP10, MMP12, MMP13, MMP14, MMP15, MMP16, MMP17, MMP2, MMP20, MMP24, MMP26, MMP27, MMP28, MMP3, MMP7, MMP8, MMP9
Column: v1.xml-Table_1-Gene

Genes (5): MMP12, MMP13, MMP2, MMP3, MMP7
Column: v1.xml-Table_4-Gene

Paper: PMC3081941
